Paper: PMC9563809
Gene lists read by software from the paper's tables and supplementary files (Rummagene). Names were converted to human gene symbols, whatever the organism studied; row order is not kept.

Column: cells-11-02930.nxml--Family
Caption: known alternatively spliced CYPs that further expand the number of functional CYP proteins [5] (**Table 1**)  Cytochrome P450 families and their main functions. Adapted from [7]CYP1CYP2CYP3CYP4CYP5CYP7CYP8CYP11CYP17CYP19CYP20CYP21CYP24CYP26CYP27CYP39CYP46CYP51
Genes (12): CYP51A1, TBXAS1, PPIF, CYP19A1, CYP27A1, CYP24A1, CYP26A1, CYP46A1, CYP21A2, PTGIS, CYP17A1, CYP7A1
